Paper: PMC10940804
Source: Rummagene, which extracts columns of genes from supplementary tables. Genes are given as human symbols even where the study used another organism, and not in the table's order.

Column: mmc1.docx-0-Gene
Genes (5): GAPDH, MMP1, MMP14, MMP2, MMP9
